Source: Rummagene, which extracts columns of genes from supplementary tables. Genes are given as human symbols even where the study used another organism, and not in the table's order.

Genes (32): BNIP3, C8B, CD80, CLCN4, CXCR6, DAXX, DDA1, EPHA7, FGF14, FGR, FHL2, GRIN1, KRT3, LCN1, LYST, MBL2, MTBP, NFKB2, NOD2, P4HB, PEPD, PRDX2, PZP, QSOX1, SATB1, SHBG, SLC22A1, SLC3A2, SOAT2, SPAM1, ULK3, ZNF24
Column: ao5c05859_si_001.pdf-16-PRSS1

Genes (32): AHSG, ANGPTL5, CCL8, CD86, CLDN3, CLK1, DOCK7, DUOX1, FCGR1A, GGT1, GNB3, IL1R1, KL, MSX2, MT-ND2, NEK2, NR4A2, PARVB, PCSK5, RTKN, SDHB, SDHD, SOX9, SRD5A1, SV2C, TGFB1I1, TOP2A, TPSAB1, UNC93B1, USP7, VNN1, YWHAG
Column: ao5c05859_si_001.pdf-16-S100B

Genes (30): ALPP, ATG7, BHLHE40, CALM1, CLCN3, CLEC16A, CPB1, CPNE8, CTRL, DHFR, DNMT3B, EDF1, ELOC, ENO1, EYA3, FLT3LG, GAST, H4C1, IRAK1, KRT14, MTHFR, OXTR, PALD1, PIM3, PRPF8, RASA2, SCYL1, SQLE, UBE2V1, VWA3A
Column: ao5c05859_si_001.pdf-16-AIRE

Genes (30): AIM2, ALDOA, APC, ARHGEF17, C1QTNF3, CD81, CITED2, CPOX, CST3, CYP2D6, DHX36, DKK3, DLG3, DUSP16, ELF1, F7, GOLM1, GPD1, GRIN2C, IFNGR1, MAML2, MST1, OTUD3, P2RY1, P2RY12, PLAC1, PRDX6, TOLLIP, TREX1, TSPAN32
Column: ao5c05859_si_001.pdf-16-C7

Genes (32): ADIPOR2, AZIN2, C10orf88, CD52, CD79A, CHRNA4, CLDN19, CUX1, DHX15, DOK2, DSG2, DUOX2, EEF1A1, EEF1G, ELF4, F13A1, FMO3, IGF2R, IL23A, KCNA1, MICAL2, MIP, PAEP, PRKCE, PSMB5, SCG5, STMN2, SYT1, TM4SF5, TPT1, TUBB4B, WNT4
Column: ao5c05859_si_001.pdf-16-CDA

Genes (30): ABCC4, ACP3, ANKFY1, AOX1, BTG3, CASP10, CCR8, CD63, CD74, CFL1, CYP4V2, FSHR, GPC1, HBB, HOXB7, IRAK4, KCNAB1, KLK11, MAP1A, MMP17, MSMP, PRKCQ, RBM10, SMAD7, SOD3, SYNPO2, TTF1, USP15, USP8, ZFP36L1
Column: ao5c05859_si_001.pdf-16-DFFB

Genes (31): AMD1, ANGPTL2, ARHGEF7, ATF1, BCL2L2, CLDN4, COPS5, DSCC1, DUSP10, FER, GLMN, GRK5, HDC, IRS2, KCNA4, MAP2K3, MGP, MMP21, MSR1, MSRA, OR52B4, PLXNA3, PSG2, PTH1R, RAB27A, RNF41, RP1L1, SGPL1, SUSD2, TFPI, TLR7
Column: ao5c05859_si_001.pdf-16-PRSS3

Genes (31): ABCA4, ANXA11, ATP5F1A, CFI, CGB7, CREBZF, DGKA, ELMO2, HLA-A, IRX1, ITLN1, KCNA5, KLF10, LAMP2, MFAP5, MLNR, MMP25, MMP26, NBPF14, NFKBIB, NPPC, NR0B2, NR1I2, P2RY2, PPIA, RAB37, RANBP9, SLC47A2, SLC6A4, TNS3, TPM1
Column: ao5c05859_si_001.pdf-16-SLC22A2

Genes (26): ASS1, BAK1, BEST1, CASP14, CCN5, CES2, CRK, DDR1, FLVCR2, GRIN2A, HASPIN, HGFAC, IFNGR2, LYL1, MAP2K7, NCOA2, PADI4, PCSK7, PEA15, PSMC5, RPS3, RPS3A, SLC5A2, SMPD2, SNX5, WWP2
Column: ao5c05859_si_001.pdf-16-ANXA6

Genes (27): APOM, AQP9, BCL10, BID, BRD4, CAGE1, CCT2, CD1B, COTL1, CYP11B2, FLNB, LTBP1, MYF5, NDUFA13, NLRC4, PIM2, PRKN, ROR2, RPL12, SEMA4F, SERPINB9, SIAH2, SLC10A1, SPINT1, TBX21, TRIM24, ZFP36L2
Column: ao5c05859_si_001.pdf-17-LOC108281_116

Genes (25): BHMT, CBR1, CCT6A, CHRNA1, CYB5R2, EAF2, EIF4A1, F13B, FGF13, GANAB, ISM2, NEDD4L, NPAS3, NTF3, NTRK3, PLK3, PTPRU, RPS5, SEZ6L2, TCF7L2, TES, TFAP2B, TPH1, TUBB3, XPA
Column: ao5c05859_si_001.pdf-17-MAP2K2

Genes (28): ADA, ADIPOR1, ANLN, CAPZB, CDX2, CHCHD4, CLOCK, DOCK4, EPHA5, FADD, FAT4, FGF11, FOSB, GCKR, MALT1, NUP88, PAX3, PDIA3, PLXNA2, PTRH2, SDHA, SEMA6D, SPDEF, SPZ1, THAP1, TRIM28, WNT10B, WRN
Column: ao5c05859_si_001.pdf-17-AURKA

Genes (27): ADRB3, AIMP2, AQP3, CD68, CRABP2, CRAT, CTSC, CXCL3, DCD, DYRK1A, ELF2, ERCC2, ERP44, FKBP4, FSTL3, GPAT4, KLK5, LGMN, NLRP3, PIEZO1, PLOD2, RAN, RPL27, RPN1, SRGN, TMPRSS4, UBE2I
Column: ao5c05859_si_001.pdf-17-AIFM1

Genes (27): ACTN2, B3GAT1, CXADR, CYTH2, DCLK1, EFNA5, EGR2, ELMO1, ENO2, FETUB, FHL3, GPRC6A, GRK3, H1-2, IHH, KLK7, PCSK6, PPP1CB, PRMT6, RAD51, RBMX, RPS19, S1PR5, SBDS, THSD4, TRIM22, TSPAN8
Column: ao5c05859_si_001.pdf-17-NR5A1

Genes (26): ABO, C2, C4A, DDX5, DNM3, EPHA8, FHL1, G3BP2, GRHL2, H4C3, HEPH, HEXIM1, HIC1, IL17RD, IL33R, MAP2K6, MAP4K4, PAX7, PLA2G10, RPS17, RPS6KB2, SFTPB, SMO, STK26, THRA, TRPV2
Column: ao5c05859_si_001.pdf-17-PLA2G7

Genes (23): BLVRB, CAV3, CFB, CYP24A1, DYRK2, EPHB6, FGF20, GSK3A, HAVCR1, HOXB2, HS6ST2, IL12RB2, INSL3, IVL, KLK10, MYH7, NEU1, PDLIM7, RPS27, RPS27A, SLC7A9, TFR2, WNT9B
Column: ao5c05859_si_001.pdf-17-PSEN2

Genes (27): CDC42EP3, CTHRC1, DDX3X, FOXK2, FXN, GABARAP, GCH1, HJV, HNRNPD, IGF2BP1, IL17C, KIR2DL4, KMT2C, LIN28A, LMNA, NKX2-1, NSFL1C, POU1F1, PRDX4, PTPN2, RPS25, RPS6KA5, SCTR, SORT1, TFAM, TRPM8, UBE2D2
Column: ao5c05859_si_001.pdf-17-TPH2

Genes (25): ACTG2, CLDN7, DGKE, DSG1, FZD7, GRK6, HNRNPU, HOXD1, KDM4A, LBP, MAP3K6, MARCKS, MMP27, PEAR1, PLOD3, PSMD10, PTPN23, RARG, RASD2, RPL30, SOCS1, TDP2, TRIM21, TRPC5, UPP1
Column: ao5c05859_si_001.pdf-17-CSNK2B

Genes (21): ACTA2, ADA2, ARF1, BRD7, COPS3, DNM1L, GRB10, LTBP2, M6PR, MB, MMP20, MMP28, MRTFA, PFN1, PRKAG2, RHOG, RPL22, RPS11, STIP1, TNXB, ZIC1
Column: ao5c05859_si_001.pdf-17-EEF2

Genes (26): CCT5, CCT7, CD209, CSF2RA, DEFB103B, F11, GLRX, H4C9, HDAC11, HSPA12B, IL13RA1, KCNMA1, KPNA2, MLST8, PLA2G6, PLCB2, PLPP1, POU2F1, PSMC3, RNF144B, RPL11, SFTPC, SIRT5, SLC39A4, SRCIN1, TGM3
Column: ao5c05859_si_001.pdf-18-RAB25

Genes (25): BNIP3L, CDH15, COMT, CUL5, CYP11B1, FTO, GNA14, KLK2, KPNA1, LIPC, MYF6, PLCB3, PNN, POT1, PPA1, PPP2R1A, PPP2R1B, PTGES3, SKIL, SLIT1, SSTR5, TBP, TMED5, TROAP, TSLIG3A
Column: ao5c05859_si_001.pdf-18-SGPP1

Genes (24): ADRB1, CERS2, CIITA, CYP4F2, DDX6, DPYD, FJX1, GOT2, KRT7, LONP1, LTBP3, NR4A3, PSMB6, PTPRO, RASGRP2, RBM23, RDX, RPL35, SLC25A6, TBL1XR1, TCL1A, TPO, ZBTB10, ZDHHC7
Column: ao5c05859_si_001.pdf-18-SIM2

Genes (25): ALDH1A1, CAPN3, CCL15, CPN1, CUL4B, DDX1, EIF2B3, EPHX1, FAM162A, H4C4, IL17RA, LAMP1, LASP1, MAPK6, MAT1A, PIP5K1B, PTPRC, PUM1, REL, RELB, RND1, RPS10, SMYD3, TCF3, TRIP11
Column: ao5c05859_si_001.pdf-18-XCL1

Genes (25): CCNI, CD3G, CPS1, CRHR1, CYP2S1, EIF4B, ELK1, FNDC3B, IL1RAP, LIAS, MKNK1, MSLN, NID1, PLS3, RAC2, RANGAP1, RPL35A, RSPO1, SCARB2, STX4, TBC1D10B, TGM1, UCN3, UMOD, WEE1
Column: ao5c05859_si_001.pdf-18-CAVIN2

Genes (26): ALMS1, CASP2, CDK2AP1, CTSF, DVL3, EFTUD2, ESRRG, FKBP1A, G6PC3, H2BC15, H4C13, HSD11B2, KCNJ3, MEGF10, MYH11, NKX2-5, NRF1, PSMA5, RBL1, RPS20, RPS6KA1, RXFP1, SULT1C2, TPM3, UBE2C, URGCP
Column: ao5c05859_si_001.pdf-18-CLIC3

Genes (24): CETP, DEFB4A, FCER2, GALK1, GDF11, GNA11, GPSM2, H4C12, H4C14, IKBKE, NLGN1, NLGN2, NLGN3, P2RX4, PDK4, RPL31, RXFP2, SLC34A1, SPAAR, TFAP2C, UBE2N, UGDH, USP49, VCP
Column: ao5c05859_si_001.pdf-18-HYAL3

Genes (26): ABCC1, AHCTF1, APRT, ATP5PO, ATP6V0A2, CLDN1, EFS, ETV2, FOLR2, H4C5, H4C6, HMGCS1, HSD3B1, IRF8, LPIN1, MARK3, NOG, NR1I3, NR2C2, PFKP, PLEC, RASSF1, RPLP0, S1PR4, TLE1, TRPC1
Column: ao5c05859_si_001.pdf-18-MT1X

Genes (25): ACTN1, ATXN2, BCAT1, BCL3, CANT1, CNTN1, ERCC5, FOXP2, H4C11, H4C2, KDM3B, LMBR1L, LMX1A, MACIR, MS4A1, MSTN, NUDT1, OGG1, PDE4B, PLOD1, PNPLA6, RPS13, SETDB1, SLC25A5, ZFHX3
Column: ao5c05859_si_001.pdf-18-PAIP2

Genes (23): AHCY, AHSA1, CARTPT, CAVIN1, CCNK, CEL, DCC, FXR1, GJA4, H4C15, H4C8, HOXA13, HRNR, KDM6B, MED23, MT1H, MTAP, NEDD4, PKP1, PON2, PRKCSH, RPS7, SFPQ
Column: ao5c05859_si_001.pdf-18-RBM20

Genes (23): APOC1, BLZF1, CCNG2, CGAS, ERBIN, FBLN7, GAGE12F, IER3, IMMT, MT-ND6, NUDT16L1, NUFIP2, ORC3, PABPC4, PCOLCE, PGAM5, RAB17, SFXN1, SH3PXD2A, SLC35F3, SPRR1B, TMEM60, TNFAIP8
Column: ao5c05859_si_001.pdf-19-ARF4

Genes (20): CAPNS1, CNN3, COPS8, EIF3K, FCHO2, FXR2, IL17D, P4HTM, PCNP, PDIA6, PHLPP1, PRRC2A, RASD1, RNF121, RSBN1L, SMIM5, SYNE1, TDRD3, THAP11, UBE2Q2
Column: ao5c05859_si_001.pdf-19-ATP6V0_C

Genes (22): ANXA10, CD200R1, DAND5, DCP2, GNA12, GNG7, IL20RB, IRX3, KLF7, PAPLN, PPY, PSIP1, REG3A, RNASE7, SBSN, SP4, STK35, TEP1, TMF1, WFDC2, XAGE1A, XCL2
Column: ao5c05859_si_001.pdf-19-CCNG1

Genes (20): ANO9, CHTOP, CLEC11A, DNAJC10, ELMO3, HCAR1, KCNJ16, LACTB, MCF2, MRPS30, PRSS2, PSMC6, RAB4A, RPS18, RWDD3, SCT, STRN4, THBS3, TMEM8B, ZNF628
Column: ao5c05859_si_001.pdf-19-CIDEC

Genes (21): CCL16, CIP2A, CLEC4A, DEPP1, DNPH1, DPT, H2AC11, HERPUD1, LAPTM4A, MATN2, MEP1B, MTF2, RAB3D, RAB8A, REEP2, SAFB2, TMEM123, TOB1, TOMM20, TRIM14, TUBA3D
Column: ao5c05859_si_001.pdf-19-COMMD1

Genes (21): AIDA, CRIPTO3, CSDE1, ELMOD1, ENHO, FAU, FGFBP3, HNRNPH2, KCTD10, MRC1, MXI1, NAT8, NKX2-3, RNASE3, RPL23, RPS4X, SELENON, TPBG, TPCN2, TSPAN4, ZKSCAN3
Column: ao5c05859_si_001.pdf-19-SUPT16H

Genes (17): CMTM7, DACH1, FGF22, FOXQ1, KCNK5, KRT24, MUC5AC, NDUFC2, NRBF2, POFUT4, PRB2, RPL23A, RPL27A, TOR2A, TRAF5, TTF2, TUBA3C
Column: ao5c05859_si_001.pdf-19-DSE

Genes (23): ATOH8, CST4, DBN1, DPY30, FUBP3, GAGE12I, GRAMD4, H2BC12L, H2BC13, LMO4, MRGPRX2, MYL6, OLFM4, PHF19, PPP1R12C, RBM38, RPL8, RPL9, SLC25A38, TUBA3E, UBE2E1, UBR5, WDR72
Column: ao5c05859_si_001.pdf-19-FUT9

Genes (21): DCP1B, DMTF1, DZIP3, G6PC2, HOPX, KLHL31, LEMD1, MUC20, MZF1, NID2, OXSR1, PPFIA1, QARS1, RNF126, RPS16, SEC14L2, STX2, USP19, WDR37, ZDHHC3, ZFPM2
Column: ao5c05859_si_001.pdf-19-HNRNPL

Genes (18): ACKR5, AKT1S1, ANKZF1, EOGT, EPN3, LEPROT, MIPOL1, NMI, NUDT16, OLIG2, OMP, P2RX5, PSG1, SEC23IP, SHCBP1, TFDP2, THAP9, XAF1
Column: ao5c05859_si_001.pdf-19-IAPP

Genes (32): ABL2, ADAM28, ADRA1A, AMHR2, APCS, APOL1, ARHGEF12, BTK, DCK, DIAPH1, EPS8, FCN3, GAS1, GNAL, GNRHR, IFNAR2, IRF3, KCNA2, LNPEP, MAP3K9, MATN3, NQO1, NR5A2, PPM1B, PRKACG, PRKAR1A, PTGDR2, RUVBL2, SKP1, SLC5A8, ST3GAL4, TREM2
Column: ao5c05859_si_001.pdf-20-LOC117134_604

Genes (31): ACSL4, AGRP, AQP7, ARG2, ASPN, ATR, CD28, DPEP1, FDPS, FECH, FHIT, GNL3, GRAP2, IRF7, IRF9, KIF11, LAT, MARK2, MKNK2, MTNR1A, NSD1, PAH, PRIM1, PRKCI, PTPN13, SCN5A, SIN3A, SLC1A5, STK38, STK39, TRPM6
Column: ao5c05859_si_001.pdf-20-LOC1171_34605

Genes (31): ANKRD1, ARHGEF2, ARL3, ARPC2, AXIN1, C4BPA, DPP9, FEN1, FOXA2, FRK, GLB1, GPR39, HSF2, KCNK9, LHCGR, LPP, LRRK2, MCM7, NFATC4, NSF, PCSK1, PRKG2, PTBP1, PTPRG, RPS6KA3, SLC20A1, SLC5A5, SULT1E1, TACC3, TH, TRRAP
Column: ao5c05859_si_001.pdf-20-LOC11713_4606

Genes (32): ANXA4, ASAH1, ASPH, ATIC, BARD1, BRD2, CBX3, EIF2B5, FSHB, FTL, FZD1, GNAQ, HIPK3, KIF24, LIPE, LMNB1, LRAT, MTHFD1L, NPR2, NR0B1, OPRD1, PBK, RAC3, RANBP1, RRAS2, SLC20A2, SLC22A3, SNCA, SOX10, TAF15, TCN2, TXNRD2
Column: ao5c05859_si_001.pdf-20-LOC11713_4607

Genes (32): ARHGAP5, ATN1, ATP2A2, BLM, CDC27, CDK5R1, CDK9, CHRNA5, EIF4A2, FZD6, FZD9, GATM, HMGB2, HNRNPA1, KIF2C, LRP4, MAG, MC2R, OPTN, PDX1, PHB2, PHKA2, PKN1, RACGAP1, RIPK3, SCN9A, SLC25A13, SOST, TBX2, TCP1, TYROBP, UBB
Column: ao5c05859_si_001.pdf-20-LOC117134_608

Genes (31): AURKB, BUB1B, CAMK1, CISH, CLCF1, CLPP, COMP, FBP2, GCLC, GLP1R, GNB1, IDE, IGBP1, KMT2D, MAPRE1, MCM2, PDCD6IP, PICALM, PLCB4, PRKAG3, PRKCH, RHOH, RPL5, RPS6KA6, STAT2, SYN1, TALDO1, TEC, TLE4, UBE2L3, UCHL3
Column: ao5c05859_si_001.pdf-20-LOC11713_4611

Genes (28): ADK, ASH2L, CD2AP, CPM, CYP27A1, DDIT3, DDOST, FKBP8, GNAI2, GSTO1, HERC2, KCNQ2, KLK8, KRT13, NCF1, NCOR1, PER2, PPP3CB, PRDX3, PRLR, PSMD3, RPL21, RSPO2, TAP1, TAP2, TNNT2, UGT1A9, USF1
Column: ao5c05859_si_001.pdf-20-LOC1171_35104

Genes (32): ASRGL1, ATP1A1, CA12, CDK16, CHEK1, CYP4A11, DCTN1, DLK1, DMD, FOXG1, GSS, HLA-DPB1, ISCU, KDM6A, LCP1, LILRB1, NECTIN2, NTF4, PLAA, PPP3R1, PSMB9, PUF60, RHEB, SDHC, SELPLG, TJP2, TUBA4A, TYRP1, UNC13B, UTP18, VAPB, VDAC2
Column: ao5c05859_si_001.pdf-20-LOC117135_105

Genes (30): ABCC3, AGPS, ATG4A, CD8A, CRTAP, DDB2, DDC, DPYSL2, DUSP3, EXO1, FYB1, GCK, HNF1A, IL21R, ITGB7, LIPH, LRP2, MAD2L1, NLRP12, OGDH, POLR1D, PSMA3, PVR, SEMA7A, SLC6A12, SOS1, TLL1, TUBG1, UTS2R, XRCC6
Column: ao5c05859_si_001.pdf-20-LOC1171_35106

Genes (28): ABCB8, ACTN4, AMBP, BRS3, DIABLO, ECHS1, EIF5A, FGF19, GALNS, GBE1, GSR, INPP5D, ITCH, KAT5, LMAN1, LTK, MAFB, MYL2, NR2F1, PINK1, POMT2, PSMB4, PYCR1, SFTPD, SRI, TNKS2, YWHAB, YWHAE
Column: ao5c05859_si_001.pdf-20-PDP1

Genes (27): BIRC6, CDIPT, CDKN2D, DLL3, DPP8, ESAM, FAM20A, GEM, GTF2IRD1, HSPA1B, IVNS1ABP, LMAN2, MEP1A, NEIL1, NOLC1, OVGP1, POU2F3, PRDM2, PRELP, RPL14, RPS2, ST8SIA4, STX3, SWAP70, UBE2S, WDR1, WWP1
Column: ao5c05859_si_001.pdf-21-C4BPB

Genes (22): ADGRD1, CCNC, CEP55, CHP1, ESPL1, FARSA, GLIPR1, H3-3A, IFT172, JMJD1C, LYPLA1, METTL1, NPSR1, P3H1, PPP1R10, PREP, PRMT3, RRAD, S100A11, SYN3, TBX19, WNK2
Column: ao5c05859_si_001.pdf-21-CAPZA1

Genes (26): AAAS, ACER3, APBB1IP, CCNF, CKAP5, CLDN6, DSCAM, FBXO11, FCN1, GP2, HES6, KCNV2, LMOD1, MCPH1, MFSD2A, NR6A1, PA2G4, PLXNB2, PRKRA, PRR5, RAB1A, RYBP, SIRT4, SYNE2, TEAD2, TFEB
Column: ao5c05859_si_001.pdf-21-CBX1

Genes (23): ACTR3, CCT3, CHFR, CNN1, DUSP4, FLVCR1, FPR3, H2BC21, HLA-E, HLF, LRIG2, MFAP4, MICAL1, OSBPL2, PCYT2, PMEPA1, PRUNE1, PSME1, RAB33B, S100P, SIX6, TET1, THSD1
Column: ao5c05859_si_001.pdf-21-CD6

Genes (26): AGXT2, B3GLCT, CCT4, CIAPIN1, CYP3A7, DNAJA2, DUSP5, FUT7, GMFB, H3-3B, HNRNPC, HS3ST3B1, KLK15, LRP12, MLLT10, MYBBP1A, PARD6A, PER1, PSMC2, RAB27B, RAB3A, RHOBTB2, SART1, SKIC2, TGS1, TNFSF14
Column: ao5c05859_si_001.pdf-21-CLCA2

Genes (27): AKAP1, BANP, CCT8, CLIC2, DDX17, DYNC1I2, EBF1, GJA3, GOLGA2, HCRT, HSF4, HSPA12A, LAG3, LTB, MT2A, MYSM1, PDLIM5, PFKFB4, PSMD1, RB1CC1, RBM14, RND3, SLC24A3, SLC28A2, TIGAR, TNFSF4, TPD52
Column: ao5c05859_si_001.pdf-21-CRABP1

Genes (26): ANKH, BCL2L10, CD109, DDX10, DNAI1, E2F3, ECE2, GPAA1, GPM6A, HEY2, IARS1, IPO7, LNX1, MFAP2, MTHFD2, P2RY4, PHIP, PHLPP2, RASSF2, RBM4, RGS14, SLC2A6, SNRNP70, TLR10, TNPO1, TRIM37
Column: ao5c05859_si_001.pdf-21-CREM

Genes (27): ANXA7, BCL2L12, CD200, DDX3Y, DNAJA1, EEA1, FAIM, GPR37L1, H1-5, HSPA14, ICOSLG, LAMP3, MAPK4, MID1IP1, NOX3, PACS2, PI4K2B, PLA2G4C, RBPMS, RCVRN, RPL10A, SERPINB1, SLC52A3, SPIB, TPM4, TREM1, USP33
Column: ao5c05859_si_001.pdf-21-DDX39B

Genes (26): BAG1, BICD1, CDH10, DDX47, DYNC1I1, EEF1B2, GABPA, GPX2, H2AZ1, IL17RB, KIF4A, MEIS2, MFF, NACC1, NPTN, PADI1, PIAS3, PNPLA3, RCBTB1, RGN, RPL4, SLC35A2, SOSTDC1, TUBA1C, UBE3C, WRAP53
Column: ao5c05859_si_001.pdf-21-DEGS1

Genes (24): BBC3, BIK, CDH9, DLX6, ENAH, ERAP2, GABRE, GSTM2, INHBB, KLK13, MEOX1, MGAT3, NCALD, NUCB2, PAG1, PPM1F, RIF1, RPL7A, SON, SP7, STOX1, UBA7, USF2, WSB1
Column: ao5c05859_si_001.pdf-21-DGKQ

Genes (25): CDCA8, CHMP4A, CSH1, CYB561D1, FBXO8, H1-3, H2BC18, H2BC4, H3C10, H3C12, HNRNPLL, LDB1, LGALS7, MAGEA9, MUC13, NUCKS1, PFDN5, PHTF2, RBM3, SEMG1, SLC25A28, TRAFD1, TSPYL5, USP44, VBP1
Column: ao5c05859_si_001.pdf-22-SEMA6B

Genes (23): CMC2, CMKLR2, DACH2, FCRL2, H2BC26, H3C13, H3C14, H3C2, H3C3, H3C4, HOXC6, LHX9, LUC7L3, NGB, OSR1, PPP4R3A, RALYL, SLC7A10, SLIRP, TMEM92, TSKU, YTHDF3, ZFR
Column: ao5c05859_si_001.pdf-22-SHC2

Genes (24): ACKR4, ALKBH1, ATXN7L2, CNKSR1, CSHL1, DEFA5, FIS1, H2BC8, H3C15, H3C6, HEG1, HHIPL1, HS6ST3, IL31, LY6D, LYAR, NKRF, PAMR1, PTPMT1, REG3G, SAT2, SMTN, STRIP2, ZBTB46
Column: ao5c05859_si_001.pdf-22-STOML2

Genes (24): ADPRH, AMIGO1, BCL2L15, C1QL3, CREB5, CST4, DHX33, ERRFI1, GPR87, H3C7, H3C8, HEMGN, ISLR, KLK9, METRNL, NLRP9, PABIR1, PFN3, RAD51B, RMDN3, SCGB2A2, SRA1, STRIP1, ZNF410
Column: ao5c05859_si_001.pdf-22-TRAPPC1_0

Genes (24): ANKRD2, ANKRD40, ANP32E, CSDC2, CTNNAL1, DMKN, DNAJB4, FBXO31, H3C1, HHIPL2, INSL4, KDM4D, LGALS12, MAGEA11, MRAP, MUC2, OMA1, PLPPR1, PRR7, RBM39, RPS27L, SLC31A2, SRP68, TCHP
Column: ao5c05859_si_001.pdf-22-UBAP2L

Genes (25): ATF5, C11orf58, CSH2, DDT, DEFA6, EHD3, EPHX4, FBXO5, HNRNPA3, ING2, KDM5D, LTV1, MCUB, MINDY1, MRPL32, NFE2L3, PDILT, PDLIM2, RPL18A, S100G, SAGE1, SPIN2B, STAU1, SULT1A3, TMEM147
Column: ao5c05859_si_001.pdf-22-ACSM5

Genes (19): ASIC5, CADM4, EIF1AY, EPHX3, FBXO10, FEZF2, GCM1, LANCL1, MRPL14, MUC17, MUC3A, NEURL4, NOB1, PFDN1, RNF183, SENP7, SHKBP1, SYNM, TBCA
Column: ao5c05859_si_001.pdf-22-ADAM2

Genes (26): ATP5MF, BEX2, CEP112, EHF, FBXL16, FNDC4, GMFG, H2BC1, H2BC10, HOXB5, INKA2, KAT2A, KLF9, LGALS13, NFKBIZ, NOP2, NTN3, NUDCD3, PHPT1, SCAF1, SELENOW, SETD5, SPA17, SYPL2, TENM1, ZBTB7C
Column: ao5c05859_si_001.pdf-22-ANXA9

Genes (25): ANXA8, BNIPL, CCDC158, CHID1, ERC2, FABP12, GPR151, H2BC11, H2BC12, H2BC14, H2BC5, INHBC, LCMT2, MBNL2, NPBWR1, NRGN, OPRPN, OVOL1, PARP16, POLR2G, SGTA, SINHCAF, SPHKAP, TFCP2L1, UPK1A
Column: ao5c05859_si_001.pdf-22-APOBEC3_A

Genes (24): BOP1, BTBD7, COPS7A, FANCM, GRWD1, H2BC17, H2BC3, H2BC6, H2BC7, H2BC9, H3C11, KIF6, LECT2, MRPL28, NHERF4, NT5DC1, PES1, PGPEP1, RAB15, TAF1D, TGOLN2, THTPA, TMUB1, UQCC1
Column: ao5c05859_si_001.pdf-22-CCNY

Genes (8): CCN5, CLEC3B, DPT, ECT2, MYOC, NFE2L3, TPX2, VEGFD
Column: ao5c05859_si_001.pdf-24-gene_name

Genes (21): ADRB2, ANLN, ATAD2, CBX3, CDK1, CEP55, COL1A1, COLGALT1, CTHRC1, E2F3, GNG7, INHBA, KIF11, MARCKSL1, MKI67, RUNX1, SERPINH1, SOX9, TEAD4, TGIF1, TOP2A
Column: ao5c05859_si_001.pdf-25-DKC1

Genes (22): BGN, BUB1B, CASP2, CCT6A, CHEK1, CIP2A, CKAP5, DNMT1, EPCAM, ESRRG, GIP, HSP90AA1, HSPD1, KIF2C, KIF4A, KPNA2, LYVE1, NEK2, PRR11, SOX4, TNFRSF10B, UBE2C
Column: ao5c05859_si_001.pdf-26-KIF14

Genes (22): ATIC, BID, CCKBR, CDCA5, CDCA8, CLDN1, COL4A1, E2F1, EXO1, EZH2, FOXM1, GDF15, HMMR, HSP90AB1, LIMK1, MEST, MTHFD2, PI16, PLOD3, RAD51, SOSTDC1, TMEM100
Column: ao5c05859_si_001.pdf-27-BMP1

Genes (22): AGRN, AURKA, CCNB1, CCNF, CGAS, CITED2, COL5A2, DEPDC1B, ESM1, F2R, FEN1, GRIN2D, KCNA5, NOLC1, PLK1, PLXNA1, PRKDC, PTGDR2, PTPN12, RBL1, SLC20A1, UHRF1
Column: ao5c05859_si_001.pdf-28-ANP32E

Genes (22): ADAMTS12, ADAMTS2, BOP1, BRCA1, CBR1, CD276, CLDN7, EPHB4, ETV4, HPGD, LIF, LMNB1, MMP11, MT1X, MYO1B, OTX1, PCNA, RRM2, SINHCAF, TACC3, TGIF2, VAV2
Column: ao5c05859_si_001.pdf-29-DNASE1L3

Genes (24): AURKB, BIRC5, C1QTNF6, CCNA2, CCT2, CDC25B, CDKN3, CEMIP2, CLDN4, COL4A6, DEPDC1, ECRG4, FBP2, IL17RB, KAT2B, LYAR, MCM6, NCAM1, PBK, PLAU, PTGS1, RTKN, TIMP1, ZBTB16
Column: ao5c05859_si_001.pdf-30-TREM2

Genes (23): APOC1, CDCA7, CENPU, CKS1B, COL10A1, COL3A1, CXCL16, HBA1, IGF2BP2, IVNS1ABP, KRT18, LAMC2, LOXL2, MCM7, MET, PLA2G7, PRR7, PTN, RACGAP1, S100B, SLC5A5, STMN1, SULF1
Column: ao5c05859_si_001.pdf-31-HLF

Genes (28): ADAMTS14, ANGPT2, BTG2, CCDC34, COL1A2, CRYAB, EFS, FGFR4, FHL1, GHRL, GPER1, HBB, IGFBP6, KLF4, MEP1B, MMRN1, NDRG2, NME1, P4HA1, PMEPA1, PTTG1, SACK1H, SFRP1, SPARC, SPP1, SST, THY1, TNFRSF12A
Column: ao5c05859_si_001.pdf-32-CDC6

Genes (24): BBC3, CD36, CHGA, CIDEC, COL12A1, CXCL1, EPHB2, F11R, FAP, FCGR3A, FNDC1, HOXB9, ID4, ITGAX, LYN, OLR1, PDGFRB, PDK4, PER1, PVR, RAB15, S100G, STAT1, WNT2
Column: ao5c05859_si_001.pdf-33-MCM2

Genes (22): ADAM12, ARC, CLDN3, COL5A1, DDAH1, DEFA5, HMGA1, HNF1A, HSPA2, ITGA2, MDK, MELTF, MSR1, NOTCH3, NTN1, SERPINE1, SEZ6L2, SLC1A5, SLC2A4, TFRC, UBE2S, VCAN
Column: ao5c05859_si_001.pdf-34-HOXA13

Genes (25): ACKR1, ADAM8, ANGPTL1, APLN, APOE, DUSP1, F2RL2, FABP4, HAPLN3, HNF4A, HOXC10, ITGA6, JAM2, KIT, LMOD1, MACC1, MAF, MFAP2, MMP14, MYB, NLRC5, PYCR1, RGS2, THBS2, TNXB
Column: ao5c05859_si_001.pdf-35-CXCL8

Genes (27): ADAMTS1, ADGRG1, ANXA4, CARTPT, CCN4, CHI3L1, CHRDL1, CLDN5, COL6A3, CXCL9, CYP3A4, DNMT3B, DSG2, DUSP5, EFNA1, HAVCR2, HOXB7, KLF9, MYH11, OSMR, PLAUR, SFRP4, ST14, TK1, TNFRSF17, VIP, WDR72
Column: ao5c05859_si_001.pdf-36-RCAN2

Genes (25): C2, CCNE1, CDH11, CDK6, CNN1, COL4A5, COL8A1, CSTA, CXCL10, GRB7, HSPB6, IGFBP3, KCNK3, LAMP3, LOX, MFAP4, MUC13, MYL9, NPTX1, ONECUT2, PON2, PTK7, TRIB3, ZBTB7C, ZFP36
Column: ao5c05859_si_001.pdf-37-PLN

Genes (28): ACTG2, APOB, BAIAP2L2, BIK, CAVIN2, COL7A1, DEFA6, DES, EPHA7, FGL2, HK2, IL32, IL36A, KLF2, KRT8, MMP1, MMP3, MMP9, MSLN, MSX2, MYOCD, NDN, P3H2, RNASE1, S100A12, STC1, SULF2, SYNM
Column: ao5c05859_si_001.pdf-38-COL11A1

Genes (27): AOC3, C7, CCL21, CXCL12, CXCL3, ELF3, FN1, FOSB, FOXC1, FOXF1, FSCN1, IRF8, KLF5, LAMB3, MMP7, PTPRU, RARRES1, RGMA, SMPX, SMYD1, SYNPO2, TAGLN, TNFAIP2, TNFRSF11B, TPM1, TXNIP, TYMP
Column: ao5c05859_si_001.pdf-39-CXCL11

Genes (27): ABCC3, APOA1, ASPN, BAMBI, CLU, CXCL17, DCN, EFNA3, F10, F13A1, HNF4G, ICAM1, ID1, IL11, IVL, KRT17, KRT7, LGR5, MMP10, MMP12, MT2A, PLEK2, REG3A, S100A8, SBSN, SLURP1, TPSAB1
Column: ao5c05859_si_001.pdf-40-BATF2

Genes (25): ACTA2, ADTRP, AGT, C4BPA, CD55, CDKN2A, CDX2, COMP, CREB3L1, CXCL6, DEFB4A, F5, FBLN1, FOS, HAND2, HOXB13, IDO1, IFITM1, KRT20, LTF, MYLK, NOX1, SLC28A2, TACR2, TSPAN8
Column: ao5c05859_si_001.pdf-41-EHF

Genes (25): AQP3, CCL18, CCL20, CDH17, CXCL14, CYP2B6, GPX2, KLK11, KRT13, MFAP5, MLXIPL, MUC3A, NPSR1, OGN, PPP1R1B, PRELP, PRSS21, SERPINA1, SERPINB5, SMOC2, SPARCL1, SPON1, TGM1, TNS1, TNS4
Column: ao5c05859_si_001.pdf-42-LUM

Genes (16): AGR2, ANXA10, APOD, CA2, CD79A, CXCL5, DKK1, GAST, IGFBP2, KLK6, LGALS4, MSMB, MUC5AC, OLFM4, S100A9, TFF1
Column: ao5c05859_si_001.pdf-43-CEACAM6

Genes (42): CAPRIN1, CBX3, CCNA2, CCNB1, CCT4, CCT6A, CSE1L, DDX21, DHX9, ECT2, GNL3, HNRNPA2B1, IARS1, IARS2, KHDRBS1, KPNA2, LMNB1, LMNB2, MCM3, MCM4, MKI67, MYBL2, NCAPD2, NOLC1, NUCLEOLIN, PAICS, PATL1, PRKDC, PTBP1, RAD21, RCC2, SERBP1, SET, SFPQ, SNRNP200, STARD7, TFDP1, TOP2A, TPX2, XRCC5, XRN2, ZWINT
Column: ao5c05859_si_001.pdf-45-HSPD1

Genes (42): ABCE1, ACTL6A, BIRC5, BUB3, CAD, CDCA5, DLGAP5, DSN1, E2F1, FUBP1, HNRNPR, INCENP, KIF11, KIF20A, KIF2C, MCM2, MELK, MGME1, MTIF2, NAT10, NEK2, NSUN2, NUP153, NUP205, NUP98, PAPOLA, PDS5A, PROSER1, PRPF40A, RECQL4, RRP1B, SKA3, SMC1A, SMC2, SMC4, SMG7, SMPD4, TPR, TRIP13, USP1, WDR43, XPOT
Column: ao5c05859_si_001.pdf-45-SYNCRIP

Genes (42): AHCTF1, CASP2, CDC45, CENPA, CHTOP, CPSF6, DCAF13, DEPDC1B, DNMT1, DSCC1, DTL, GINS1, GMFB, GTSE1, IPO9, KNSTRN, MTHFD1L, NCAPG, NCAPG2, NUF2, NUP155, NUP160, PDCD11, PNO1, PNPT1, PRR11, PUS7, QSOX2, RFC4, SAFB, SPC25, SRSF10, STIL, TAF2, TASOR2, TFAM, TGS1, TTK, UHRF1, USP24, XPO1, ZW10
Column: ao5c05859_si_001.pdf-45-DARS2

Genes (42): CCNF, CDK5RAP1, CENPE, CNOT10, DEPDC1, DHX33, DONSON, E2F3, EXO1, EXOSC2, FANCI, FBXO45, FIGNL1, HELLS, KIF15, KIF18A, KNL1, KNTC1, MARS2, MIEF1, MIS18BP1, MTFR2, NAA40, NOC3L, NUP107, ORC2, PFAS, PHF6, PLK4, POLE, POLR1B, PPAT, R3HDM1, RAD51, RBBP5, RBL1, RPAP3, TWNK, URB2, UTP6, XPO4, YEATS2
Column: ao5c05859_si_001.pdf-45-ZNF207

Genes (42): AIRIM, ANAPC1, ATAD5, AUNIP, BLM, CCNJ, CCSAP, CHEK2, CLSPN, CTPS1, DDIAS, DDX31, DIAPH3, E2F7, FANCD2, GABPB1, HROB, KIF24, MSH2, MTPAP, NFXL1, NKRF, NUDCD1, PACC1, PARPBP, PAXIP1, POLQ, POP1, PRIM1, PRIM2, QTRT2, RAD54L, SASS6, SGO1, SGO2, SHCBP1, SKP2, SPAST, TDP1, TRAIP, UTP25, WDR62
Column: ao5c05859_si_001.pdf-45-XRCC2

Genes (42): ADNP, ANLN, ATP13A3, AURKA, CCNB2, CDCA8, CDK1, CEP55, CKAP2, CKAP5, DHX15, DKC1, EWSR1, FAM91A1, FEN1, HNRNPM, ILF3, IQGAP3, KAT2A, KIFC1, KPNB1, LRPPRC, MCM6, MZT1, NDC1, NOP58, NUP188, PLK1, RACGAP1, RFC3, RRM1, RRM2, SF3B3, SMARCC1, SRRT, SRSF7, SSRP1, SUPT16H, TMPO, TSN, UBE2T, ZNF146
Column: ao5c05859_si_001.pdf-46-FOXM1

Genes (42): BUB1, CIAO1, CNOT9, CPSF3, DDX18, EFTUD2, EZH2, GART, GMCL1, GMPS, GTPBP4, HEATR1, HJURP, HMMR, ISG20L2, KIF18B, KIF4A, LSG1, MAD2L1, NASP, NCBP1, NOL11, NUP43, PRPF4, RAD51AP1, RBM14, RFWD3, RPRD1B, SELENOI, SPAG5, SRPK1, SRSF1, SUZ12, TACC3, TARDBP, TIMELESS, TONSL, TROAP, TTI1, U2SURP, UTP18, WDR75
Column: ao5c05859_si_001.pdf-46-TOPBP1

Genes (42): ARHGAP11A, ASPM, BMS1, CDCA2, CDK2, CHEK1, COA7, DBF4, DCAF1, E2F8, FAM111B, FOXN2, GTF2H3, GTF3C2, INTS7, INTS8, KIF20B, KIF23, LIG1, NAA15, NCAPD3, NDC80, NEMP1, NOL10, NSD2, NUP133, NUP58, NUP85, ORC1, POLR1A, RFC5, RMI1, RUVBL1, SKA1, TARBP1, TCERG1, TMEM201, TPP2, TTLL4, ZBED4, ZNF367, ZWILCH
Column: ao5c05859_si_001.pdf-46-GNL2

Genes (41): BLTP3A, BORA, BRCA1, CDC25A, CDC7, CENPN, CEP85, CHAF1B, CHORDC1, CIP2A, CKAP2L, CSTF3, CTCF, DCLRE1A, DNA2, FANCA, FBXO5, GTF3C3, HASPIN, HAUS6, LIN9, LRRC8B, MASTL, MCM10, MRPL19, MSH6, MYO19, NAA25, ORC6, PALB2, PIGW, POLE2, PRMT3, RBM15, RIF1, SART3, SUV39H2, TICRR, TTF2, UTP20, WDR12
Column: ao5c05859_si_001.pdf-46-SPDL1

Genes (37): ALG10, BARD1, BRCA2, BRIP1, CCDC138, CCNE2, CENPI, CENPO, CEP152, CEP78, CEP83, CIT, CPAP, DBF4B, EME1, ERCC6L, FANCB, FANCM, FIRRM, GEN1, GINS4, MMS22L, MPHOSPH9, MTBP, OIP5, PASK, POLA1, RBM12B, RBM28, RUMY1, RUMY2, TAF5, TBC1D31, TRMU, UTP15, ZGRF1, ZNF473
Column: ao5c05859_si_001.pdf-46-CENPL

Genes (16): CDC25A, CDK1, CDK2, EFTUD2, EXO1, GABPB1, NAA15, NKRF, NOLC1, PLK1, PRIM1, RAD51, RBM14, SHCBP1, TMEM201, XRCC5
Column: ao5c05859_si_001.pdf-48-Gene_name

Genes (16): ATAD5, BLM, BRCA2, CAPRIN1, CCNF, CCT4, CPAP, DEPDC1, E2F3, ECT2, EWSR1, HMMR, KDM1A, NEK2, RBL1, SRPK1
Column: ao5c05859_si_001.pdf-48-Unnamed_0

Genes (16): ANLN, BARD1, CBX3, CCNE2, CEP55, CHEK1, CTCF, DHX33, FBXO5, FEN1, KIF4A, MCM6, PCNA, RACGAP1, RRM2, TARDBP
Column: ao5c05859_si_001.pdf-48-Unnamed_1

Genes (16): ATAD2, BIRC5, BRCA1, CCNB1, CIP2A, CKAP5, DKC1, GMFB, HNRNPA2B1, HNRNPU, MCM2, PALB2, PRKDC, PTBP1, RIF1, TOP2A
Column: ao5c05859_si_001.pdf-48-Unnamed_2

Genes (16): BUB1B, CDCA8, CHEK2, DEPDC1B, EZH2, FOXN2, HASPIN, HNRNPR, KIF14, KIF2C, LMNB1, MKI67, PRMT3, SFPQ, SRSF10, TTF2
Column: ao5c05859_si_001.pdf-48-Unnamed_3

Genes (16): AURKA, CCNA2, CCT6A, DNMT1, E2F1, GNL3, HNRNPM, HSPD1, ILF3, NSD2, PRR11, TFAM, TGS1, TPX2, UHRF1, XPO1
Column: ao5c05859_si_001.pdf-48-Unnamed_4

Genes (16): CASP2, CDCA5, CHTOP, DHX9, E2F7, E2F8, FOXM1, KHDRBS1, KIF11, KPNA2, NUCLEOLIN, NUDCD1, SAFB, SERBP1, SKP2, TACC3
Column: ao5c05859_si_001.pdf-48-Unnamed_5

Paper: PMC12423794 (part 2 of 2)
